Paper: PMC8811262
Source: Rummagene, which extracts columns of genes from supplementary tables. Genes are given as human symbols even where the study used another organism, and not in the table's order.

Column: DataSheet1.xlsx-Table_S3-Unnamed_9; DataSheet1.xlsx-Table_S11-Unnamed_7
Caption: Click here for additional data file
Genes (20): ERBB2, NEUROD2, PGAP3, RAD50, IKZF3, ORMDL3, PNMT, SLC22A5, P4HA2, CSF3, STARD3, IL33, PSMD3, GSDMB, FBXL20, MED24, LRRC3C, ZPBP2, TCAP, GSDMA

Column: DataSheet1.xlsx-Table_S4-Unnamed_9
Caption: Click here for additional data file
Genes (5): PNMT, TCAP, CSF3, P4HA2, SLC22A4

Column: DataSheet1.xlsx-Table_S8-Unnamed_1
Caption: Click here for additional data file
Genes (221): PNMT, PRSS16, FADS1, IRF1, PPP1R18, HSD17B1, AGAP4, BCKDHA, CDK2AP1, BTN2A1, P4HA2, ARMC1, OGFOD2, PSMB9, ZNHIT1, VARS2, NAGLU, ZNF322, TAGLN2, ARHGEF28, CCNI2, AIF1, TBK1, SLC9A2, MLLT10, C4B, GNGT2, DDX39B, ZKSCAN3, QPCTL, CLIC1, SUFU, PSMD3, LCA5L, NRM, B4GALT3, RAB14, POU5F1, IL1R1, AGER, TAP2, CPNE3, TRRAP, FBXL20, BORCS7, ATF6B, HLA-DRB5, RNF5, MUC22, H2BC12, FCER1G, TIE1, SMARCE1, LPP, C17orf75, RAD50, ADAMTS4, GSDMB, WBP1L, IKZF4, CCHCR1, PHF19, PGAP3, SLC22A5, TRIM38, HLA-DOA, BTN3A2, WHR1, SOCS1, IL33, MICA, ZKSCAN8, RABIF, TMEM232, CAMK4, SLC25A46, PGBD1, KMT5A, SUOX, IL18R1, HSD17B13, AAGAB, MICB, PTER, NOTCH4, FADS2, CSF3, IL6R, DXO, STAC2, SLC22A4, ATP6V1G2, OVOL1, NEK6, HLA-DQB1, MPHOSPH9, ZNF501, ZNF652, HMGN4, H3C12, CFAP161, IL18RAP, ABCB9, FLOT1, HLA-DRA, MAPRE1, UHRF2, CASC3, WDR46, C2, PRRT1, MSL1, BLTP1, ATP6V1E2, CYP21A2, ABHD16A, H1-2, NKAPL, BAG6, ZNF649, H2AC6, TNXB, PDLIM4, GRB7, RPS26, VARS1, RGL2, MFN2, DPH1, PSMB7, ARL3, IL36R, RILPL2, C4A, ZSCAN23, NDFIP1, ZPBP2, PRM2, AGPAT1, TCF19, WDR36, IL13, GSDMA, HFE, FADS3, ZSCAN31, HLA-C, IFT38, H2BC3, ZNF184, PITPNM2, PPP1R1B, ARL5C, PFDN6, TSLP, BTNL2, HLA-DRB1, ZSCAN9, H4C12, SERAC1, SLC2A1, STX17, H6PD, H4C8, MSH5, DNMT3B, CALCOCO2, ERBB2, HLA-B, SLC68A1, B3GLCT, TMEM258, SRD5A3, MAP4K4, AFF1, HLA-DQA1, DDAH2, FEN1, RAPGEFL1, CABP1, APOM, CD52, TRAF1, STARD3, CLEC16A, GPANK1, PSMD5, AP1S3, C6orf15, HLA-DPA1, NLRC3, SLX4, SDR9C7, HLA-DMA, MTRFR, TRIM27, ORMDL3, ZNF165, MPIG6B, ADORA1, HLA-DQA2, PSORS1C1, EFEMP2, HLA-DQB2, MIEN1, MUC21, HPCAL1, MED1, BTN2A2, ZKSCAN4, SMAD3, FBXW2, KIF3A, CSNK2B, SPPL3, LY6G5C, TAP1, MED24, TMEM229A, HLA-DMB, WDFY1

Column: DataSheet1.xlsx-Table_S9-Unnamed_1
Caption: Click here for additional data file
Genes (59): MIA3, ALG1L2, PSRC1, KLB, GSDMB, MTSS1, USP4, LACC1, POLR1A, BHMT2, REEP1, TCF21, CRB2, OSBPL3, RPA1, SLC25A2, MOGS, CFHR3, GPR132, HHIPL2, INKA1, PROCA1, CFHR1, MCF2L, MAP3K7CL, ABO, SAYSD1, ZNF93, CHCHD10, CHAF1A, ZGRF1, MUC20, NQO2, CFHR4, UBA7, NME7, SNX32, DMGDH, SFMBT1, BROX, MRPL35, CCDC122, MMP11, LRRC2, PLA2R1, VPREB3, INF2, ORMDL3, ENOX1, SMARCB1, CTNNAL1, ZNF425, AIDA, TAF1A, GSDMA, RNF123, DRG2, SCIN, TC2N
